Gene lists read by software from the paper's tables and supplementary files (Rummagene). Names were converted to human gene symbols, whatever the organism studied; row order is not kept.

Genes (46): APC BCOR BCORL1 BRINP3 CBL CBLC CEBPA CREBBP DDX4 DNMT3A ELANE ETV6 EZH2 GATA2 GATA3 IDH1 IDH2 JAK2 KDM6A KIT KRAS MET MPL NF1 NOTCH1 NPM1 NRAS PHF6 PIGA PTEN PTPN1 RAD21 RUNX1 SETBP1 SF3B1 SH2B3 SMC1A SRSF2 SUZ12 TERT TET2 TP53 U2AF1 U2AF2 WT1 YES1
Column: 428_2024_3741_MOESM3_ESM.docx-0-Unnamed_0

Paper: PMC11564407
